Paper: PMC3283499
Gene lists read by software from the paper's tables and supplementary files (Rummagene). Names were converted to human gene symbols, whatever the organism studied; row order is not kept.

Column: 1756-0500-5-73.nxml--Genes; 1756-0500-5-73.pdf-7-Genes
Caption: signaling pathway was the most significant cancer associated pathway in the T/NB comparison (Figure **4**)  PDGF Signaling Pathway gene expression in T vs. NB comparisonEIF2AK2FOSPDGFAPDGFRAPIK3R1PRKCASTAT1
Genes (23): AURKA, CH25H, COL11A1, CXCL11, CXCL14, ECT2, HOXA9, INHBA, ISG15, KRT17, LHX2, MAGEA3, MMP1, NCAPG, NDC80, POSTN, PPAT, PTHLH, RRM2, SERPINE2, SPP1, TFAP2B, TOP2A

Column: 1756-0500-5-73.nxml--Genes_1; 1756-0500-5-73.pdf-7-Genes_1
Genes (24): ANXA9, CLCA4, CRNN, CYP4B1, DKK1, ECM1, EREG, FLG, KRT13, KRT4, MAL, MUC1, MXD1, PRSS3, RHCG, SCEL, SLURP1, SPINK5, SPRR3, SYNPO2L, TFAP2B, TGM3, UPK1A, ZNF365

Column: 1756-0500-5-73.nxml--Symbol
Genes (7): EIF2AK2, FOS, PDGFA, PDGFRA, PIK3R1, PRKCA, STAT1
